Paper: PMC8188481
Source: Rummagene, which extracts columns of genes from supplementary tables. Genes are given as human symbols even where the study used another organism, and not in the table's order.

Column: Data_Sheet_1.xlsx-Index_cases_not_in_manuscript-Gene_HGNC_CNV_cytogenetic_band
Caption: on the clinical phenotype and later reclassified as hereditary podocytopathy on genetic diagnosis; see **Supplementary Table 1**  Click here for additional data file
Genes (13): BBS10 CEP290 DAAM2 HNF1B MYO1E NPHP4 NPHS1 NPHS2 PAX2 PKD1 PKHD1 TRIM8 WT1
